Paper: PMC6170396
Source: Rummagene, which extracts columns of genes from supplementary tables. Genes are given as human symbols even where the study used another organism, and not in the table's order.

Column: 41375_2018_113_MOESM1_ESM.docx-2-Gene_name
Caption: cells (disease related cell phonotype selection procedure) specifically inhibiting phosphorylation of the TK domain (**Supplementary Methods, Information and Figures**)  Supplementary Methods, Information and Figures
Genes (6): CDK7 MAPK15 JAK3 MKNK2 CDK4 CDKL2
